Paper: PMC9271745 (part 9 of 11)
Source: Rummagene, which extracts columns of genes from supplementary tables. Genes are given as human symbols even where the study used another organism, and not in the table's order.

Column: Table_1.xlsx-ALS-Unnamed_21
Caption: gene cluster containing the gene or process of interest can be extracted from the **Supplementary Data**  Click here for additional data file
Genes (32): ACACA, ARMC6, ATG13, ATG2B, ATG4B, ATP6AP2, ATP6V0D1, ATP6V1B2, ATP6V1D, BRSK1, CAB39, CUTA, LAMP2, LAMTOR1, LAMTOR2, LAMTOR3, LAMTOR4, LAMTOR5, LANCL1, NHLRC2, PIK3C3, PRKAA1, PRKAB2, PRKAG1, RIIAD1, RPTOR, RRAGA, RRAGB, RRAGC, STK11IP, ULK3, WDFY3

Column: Table_1.xlsx-ALS-Unnamed_22
Caption: gene cluster containing the gene or process of interest can be extracted from the **Supplementary Data**  Click here for additional data file
Genes (192): ACTR10, ACTR1A, ADAM22, ADD2, ADO, AGAP3, AHNAK, AHNAK2, ANGPTL7, ANKRD29, ANXA1, ANXA11, ANXA4, ANXA6, APEH, ARL2, ARL2BP, BCAS1, BCAS3, BRSK2, CALB2, CAMKV, CAMSAP2, CAPG, CAPZA2, CAPZB, CC2D1B, CCK, CDK18, CEND1, CEP164, CEP295, CHMP2A, CHMP6, CHMP7, CLASP1, CLASP2, CLIP1, CNP, CNTNAP2, CPAMD8, CPE, CPNE6, CRTAC1, CYB5R1, CYB5R3, CYTH3, DCTN1, DCTN3, DKK3, DMXL1, DMXL2, DNAH7, DPP10, DPP6, DPP9, DPYSL5, DYNC1H1, DYNC1I1, DYNC1LI1, DYNC2H1, DYNLL1, DYNLL2, DYSF, EFHD2, EML1, FAM3C, FGF12, FKBP15, FKBP4, GAD2, GALNT1, GFAP, HAX1, HBB, HBD, HOOK3, HP1BP3, HSP90AB1, IP6K1, IST1, KANK1, KATNB1, KCNA1, KCNA2, KCNAB1, KCNAB2, KCNN3, KCTD8, KIAA0513, KIF13B, KIF1A, KIF21A, KIF2A, KIF3A, KIF3C, KIF5A, KIF5C, KLC1, KLC2, KTN1, LGI1, LGI3, LGI4, LRRC57, MADD, MAP1B, MAP2, MAPRE2, MAPRE3, MAST1, MIA, MOB2, MOBP, MOG, MSTO1, MT3, MTPN, NDEL1, NEFH, NEFL, NEFM, NFIA, NPY, NT5DC1, NUDC, NUDCD3, OXR1, PAFAH1B1, PAFAH1B2, PAMR1, PDCD6IP, PFDN4, PGPEP1, PLCXD3, PLEKHO2, PLK1, PLP1, PLP2, PREP, PRPH, PRUNE2, PTK7, RAB39B, RAB3GAP1, RAB3GAP2, RABGAP1, RLBP1, RNPEP, ROGDI, RUFY1, S100A1, S100A11, S100A13, S100A6, S100B, SCFD2, SCG2, SHISA5, SLC1A2, SLC38A3, SLC4A1, SLMAP, SMCHD1, SNED1, SPRYD3, STMN3, TAX1BP3, TBCA, TBCC, TBCE, TBCEL, THEM6, TIPE3, TMEM245, TMT1A, TRH, TRIM43, TTL, TUBA1A, TUBA1B, TUBB3, TUBB4B, TUBB6, VAT1L, VPS25, VPS36, VPS37B, VTA1, WDR41, WDR7, ZW10

Column: Table_1.xlsx-ALS-Unnamed_23
Caption: gene cluster containing the gene or process of interest can be extracted from the **Supplementary Data**  Click here for additional data file
Genes (323): ABCA5, ACTB, ACTG1, ACTN1, ACTR3B, ADCY2, AGAP2, AGPAT4, AKAP10, AKT3, ALK, ANAPC7, ANLN, ARFIP2, ARHGAP1, ARHGAP35, ARHGAP44, ARHGDIA, ARPC1B, ARPC5, ASAP1, ATP1A1, ATP2B2, ATXN10, AVIL, BRAP, C2CD5, CACNA2D2, CACNB3, CADM3, CALD1, CALM1, CAMK1D, CAMK2A, CAMK2B, CAMK2G, CAMK4, CAMKK1, CAP2, CAPN5, CAPNS1, CAST, CAV1, CBL, CCM2, CD109, CDC42, CDCA2, CDH1, CDH2, CDH20, CDK16, CDK5, CHP1, CLCN6, CLIC4, CMIP, CNKSR2, CNN3, CORO1B, CORO1C, CORO2A, CPNE4, CPNE5, CRYAB, CRYBG3, CSNK1G2, CSNK1G3, CTNNA1, CYBA, CYBB, CYFIP1, DAAM1, DDAH1, DIRAS1, DIRAS2, DLG1, DLG2, DLG5, DLGAP1, DUSP3, ENAH, EPB41L2, EPB41L3, EPHA4, FAM131B, FAT1, FERMT2, FERMT3, FGF1, FHL1, FIBP, FKBP1A, FKBP2, FLNA, FLNC, FLRT1, FMNL2, FRMD3, FSD1, GABBR2, GAS2, GFRA1, GIPC1, GIT1, GNA11, GNAO1, GNAQ, GNAZ, GNB4, GNB5, GNG3, GNG7, GPR158, GRIA2, GRK6, GSK3A, GSK3B, GSN, HRAS, HSP90AA1, HSPB1, IGFBP4, IKBKB, IL1RAP, ILK, IQGAP1, IQGAP2, IRAK1, ITM2C, ITPR2, KCNJ16, KCTD12, KITLG, KLK7, KRAS, KRT20, KRT9, LANCL2, LAYN, LCP1, LGALS1, LIMS1, LLGL2, LPP, LRPAP1, LXN, LZIC, MAP2K1, MAP2K2, MAP2K4, MAP2K6, MAP2K7, MAPK1, MAPK3, MAPK9, MARK1, MARK2, MARK3, METRN, MICAL1, MICAL3, MPRIP, MRAS, MYH2, MYL12A, MYL12B, MYL6, MYL6B, MYLK, MYO1A, MYO1E, MYO1F, MYO5A, NCKAP1L, NDRG4, NFASC, NGFR, NHERF1, NLGN2, NOS1, NRAS, NTN1, OGT, OSMR, PALLD, PBXIP1, PCYT1A, PDLIM3, PDLIM5, PDP1, PDPK1, PDPR, PDXP, PDZRN4, PEBP1, PFN1, PICK1, PIN1, PIP4K2B, PIP4K2C, PIP5K1C, PITHD1, PKDCC, PLCB1, PLD1, PLD4, PLS1, PLS3, PLXDC2, PLXNB1, PLXNB2, POTEE, POTEI, PPIA, PPM1A, PPM1H, PPM1J, PPME1, PPP1CA, PPP1R2, PPP2R1A, PPP2R5A, PPP2R5B, PPP3CA, PPP3CB, PPP3CC, PPP5C, PRKACB, PRKAR1B, PRKAR2B, PRKCE, PRKCI, PSD, PTPRD, PTPRT, PXN, RAB13, RAC1, RALA, RALB, RAP1GAP, RAP1GAP2, RAP1GDS1, RAPGEF2, RAPGEF4, RASA1, RASGRF2, RDX, RFK, RGS6, RGS7, RHOB, RIC8A, RICTOR, ROBO4, ROCK1, RPS6KA1, RPS6KA3, RYR2, SARM1, SCIN, SCN3A, SCN4B, SCRN1, SDK1, SEMA3B, SEMA3G, SEMA4B, SEMA4D, SEMA7A, SFN, SKOR1, SLITRK4, SLK, SORBS1, SORBS3, SOS1, SPECC1, SPECC1L, SPTBN1, SPTBN2, SRGAP3, STAT3, STK32C, SULT4A1, SUSD2, TAGLN2, TBC1D10B, TBX3, TDRKH, TENM1, TES, TLN1, TMEM163, TMEM9B, TMOD3, TMSB4X, TNFRSF1A, TOLLIP, TPM1, TPM3, TPM4, TRIM3, TRIO, TRIP11, TSPAN8, TWF2, UBASH3B, VASN, VAV1, VCL, VIM, WASF1, WASF2, WDR82, XIRP1, YWHAB, YWHAE, YWHAG, YWHAQ, YWHAZ, ZFYVE21

Column: Table_1.xlsx-ALS-Unnamed_24
Caption: gene cluster containing the gene or process of interest can be extracted from the **Supplementary Data**  Click here for additional data file
Genes (263): AASS, ABCC1, ABHD14B, ACADS, ACAT2, ACLY, ACO1, ACOT7, ACOX1, ACOX2, ACP1, ACSL3, ACSL6, ACSS3, ACY3, ADPRHL1, AGA, AK2, AKR1A1, AKR1B1, ALDH2, ALDH3A2, ALDOA, ALPL, ANTXR1, AOC3, APMAP, APRT, ARFGEF3, ASL, AUH, BCAT1, BCS1L, BLTP2, BLVRB, BOLA2, BPHL, BST1, C6orf136, C8orf82, CA3, CBR1, CBR3, CBR4, CCS, CD99, CEMIP, CENPV, CIAPIN1, CISD1, CKB, CKM, CKMT2, COA3, COX6B1, COX6C, COX7C, CRIP2, CRYM, CRYZL1, DERA, DHCR24, DHRS7B, DLST, DPEP2, ECHS1, ECI2, EMB, ENO2, ENO3, ESD, ETFA, FABP3, FABP5, FASN, FDPS, FECH, FIBIN, G6PD, GAA, GALK2, GAPDH, GCLM, GDPGP1, GFPT1, GGCT, GGH, GGT5, GGT7, GLO1, GLOD4, GLRX, GLRX3, GOT1, GOT2, GPI, GPX1, GPX2, GPX4, GSR, GSTO1, GSTP1, HACL2, HDDC2, HECTD4, HHATL, HIGD1A, HK1, HMGA1, HMGCS1, HMOX2, HPRT1, HSD17B12, IDH1, IGFBP6, ISOC2, IVD, KBTBD3, KCTD2, LTA4H, MAOA, MAOB, MAT2B, MB, MCEE, ME2, MECR, MGLL, MGST1, MICU3, MIF, MMAA, MMAB, MOCS1, MPC1, MPV17, MSRA, MT-CO2, MT-ND2, MTAP, MTHFD1, MVD, MVK, NAMPT, NANS, NAPEPLD, NCOA7, NDUFA10, NDUFA11, NDUFA12, NDUFA13, NDUFA6, NDUFAF3, NDUFAF4, NDUFB10, NDUFB3, NDUFB5, NDUFB6, NDUFB9, NDUFC2, NDUFS1, NDUFS2, NDUFS3, NDUFS8, NDUFV2, NDUFV3, NFS1, NFU1, NME1, NOL3, NTPCR, NUDT12, NUDT14, NUDT4, OCIAD1, OGDHL, OVCA2, OXSM, PAPLN, PARK7, PC, PCCB, PCMT1, PEPD, PEX5L, PFKP, PGAM1, PGAM2, PGK1, PGLS, PGM2, PGM2L1, PGM3, PGP, PGRMC1, PHB1, PHB2, PHKB, PHPT1, PITPNB, PKM, PLEKHA5, PMM1, PMM2, PMPCA, PMPCB, PNP, PPCDC, PRDX1, PRDX2, PRDX5, PRDX6, PSAT1, PTPMT1, PYGB, PYGL, PYGM, RMDN1, ROMO1, SAT2, SCCPDH, SCO1, SCP2, SDHA, SDHB, SELENBP1, SELENOF, SELENOO, SIRT3, SLC16A3, SLC25A12, SLC25A13, SLC2A14, SLC2A3, SLC39A14, SOD2, SOD3, SSBP1, STOML2, SUCLA2, TAGLN, TAMM41, TCEAL3, TCN2, TECR, THTPA, TIMM17B, TIMM22, TIPRL, TMLHE, TPI1, TSPO, TTC39B, TXNDC12, TYMP, UQCR11, UQCRFS1, UQCRQ, UROD, VDAC3, WDR37, WDR47, ZNF587B

Column: Table_1.xlsx-ALS-Unnamed_25
Caption: gene cluster containing the gene or process of interest can be extracted from the **Supplementary Data**  Click here for additional data file
Genes (158): ACIN1, ALYREF, ANP32A, ANP32E, APOL2, ARMCX3, BANF1, BCAM, CAPRIN1, CARHSP1, CBX1, CELF2, CHD4, CLEC2L, CSDE1, CTBP2, CYTL1, DDX24, DDX39B, DDX46, DEK, DHX36, DIS3L2, DKC1, DPY30, DSC2, EFTUD2, EIF4ENIF1, ELAVL1, FAM120A, FUBP1, G3BP1, HDAC2, HDGF, HMGB2, HNRNPA1, HNRNPA1L2, HNRNPA2B1, HNRNPA3, HNRNPC, HNRNPD, HNRNPDL, HNRNPF, HNRNPH2, HNRNPK, HNRNPL, HNRNPM, HNRNPR, HNRNPU, HNRNPUL1, HNRNPUL2, HOPX, ILF3, IPO5, IQSEC2, KDM1A, KDM3A, KDM3B, KHSRP, KPNA3, KPNA4, LBR, LMNA, LMNB1, LMNB2, LSM1, LSM3, LSM6, LSM7, LSM8, LUC7L2, MAGOH, MAGOHB, MATR3, MECP2, MOV10, NONO, NPM1, NUCLEOLIN, NUMA1, NUP155, NUP98, OLFML2B, PCBD1, PCBD2, PCBP1, PCBP3, PLRG1, POLR2C, PPIL1, PRMT1, PRPF8, PSIP1, PTBP1, PURA, QKI, RANBP2, RANBP6, RANGAP1, RBM25, RBMX, RCC1, RNPC3, RPRD1A, RTCB, SART3, SCYL1, SET, SF3A3, SF3B1, SF3B6, SFPQ, SMARCA5, SMARCC2, SMC1A, SMYD3, SNRNP40, SNRNP70, SNRPA, SNRPB, SNRPB2, SNRPD2, SNRPD3, SNRPE, SNRPN, SPO11, SPRYD4, SRPK2, SRSF1, SRSF2, SRSF3, SRSF7, SSB, STAG1, STAU1, STRAP, SUB1, SUN3, SYNCRIP, TCERG1, THOC2, TMEM43, TMPO, TNFSF13, TOP1, TOR1AIP1, TOR3A, TPR, TRA2B, TSLIG3A, U2AF1, U2AF1L4, U2AF2, U2SURP, UBTF, WDR13, XRCC5, XRCC6

Column: Table_1.xlsx-ALS-Unnamed_26
Caption: gene cluster containing the gene or process of interest can be extracted from the **Supplementary Data**  Click here for additional data file
Genes (109): ACAD8, ADISSP, AMN1, ANKIB1, ARIH2, ASB1, ATM, BLTP1, CETN2, CLIP3, COPS2, CUL1, CUL4B, CYLD, DCUN1D1, DDB1, DMWD, ECPAS, FAF1, FBXL15, FBXO22, HECTD1, HECTD3, HHIP, HUWE1, IFI16, JOSD2, MAGED2, MAN2C1, NEDD4L, NEDD8, NGLY1, NLRX1, NPLOC4, NQO2, OTUB1, PLEKHB2, PSMA5, PSMA6, PSMA7, PSMA8, PSMB1, PSMB3, PSMB5, PSMB7, PSMB8, PSMB9, PSMC1, PSMC3, PSMD2, PSMD4, PSMD6, PSMD7, PSMD9, PSME1, PSME2, PSME3, PSMF1, PYCARD, QTRT1, RAD23A, RAD23B, RNF14, RPS27A, SENP8, SHH, SKP1, STAMBPL1, SUMO2, SUMO3, SUMO4, TAOK2, TRIM25, TRIM32, TRIP12, TTC9C, TXNDC17, TXNL1, UBA52, UBE2D2, UBE2D3, UBE2K, UBE2L3, UBE2M, UBE2N, UBE2O, UBE2Q1, UBE2V1, UBE2V2, UBE3B, UBE3C, UBL3, UBLCP1, UBQLN4, UBXN6, UCHL1, UCHL3, UCHL5, USP14, USP15, USP19, USP32, USP40, USP5, USP54, USP7, USP8, WBP2, YOD1

Column: Table_1.xlsx-HD-Unnamed_3
Caption: gene cluster containing the gene or process of interest can be extracted from the **Supplementary Data**  Click here for additional data file
Genes (174): ACAD9, AHSA1, AIFM1, ALG10B, ANKRD45, APOBEC3A, APOBEC3C, APOBEC3D, APOBEC3F, APOO, AREL1, AUP1, BAG2, BAG3, C11orf58, C6orf136, CACYBP, CAPS, CHCHD2, CHCHD6, CHORDC1, COX15, COX4I1, COX5A, COX6C, CRELD2, CYB5R1, DCLK2, DERL1, DESI1, DHRS2, DLD, DNAJB1, DNAJB5, DNAJB6, DNAJC1, DNAJC16, DNAJC18, DNAJC22, DNAJC30, DNAJC4, DNAJC5G, DPY19L1, DPY19L4, EEIG2, ERO1B, EXTL1, FAF2, FAM131A, FDXR, FKBP5, FKBP7, FNDC3A, GANAB, GMEB1, HERPUD1, HIGD1A, HIGD1C, HM13, HSP90AA1, HSP90AB1, HSP90B1, HSPA12A, HSPA1A, HSPA1B, HSPA1L, HSPA2, HSPA6, HSPA9, HSPB1, HSPB8, HSPE1, HSPH1, HYOU1, IER5L, IMMT, ISCU, ITIH5, ITPRIP, JRKL, LCN10, LCN6, LINGO3, LRRC25, LRRC59, MAEL, MANBAL, MANEAL, MAP6D1, MFN1, MICU1, MICU3, MT-CO1, MT-CO3, MT-ND4, MT-ND5, MT-ND6, MTCH2, MZB1, NDUFA10, NDUFAF3, NDUFB3, NDUFS1, NDUFS4, NDUFV1, NDUFV2, NDUFV3, NEK7, NLN, NPLOC4, NUP210, OPA1, PARL, PDIA2, PDIA4, PDK3, PIGA, PIGV, PIGX, PIGZ, PIM2, PINK1, PITRM1, PMPCB, PPIA, PPP5C, PTGES3L, RANGAP1, RCN1, RHBDL3, RNF121, RNF175, RNF185, RNF19A, RNF26, RNFT2, RPN2, S100P, SDHAF4, SEC63, SENP7, SGTB, SIAH3, SLC25A27, SLC25A3, SLC25A46, SLC25A48, SLC35A3, SLC9C2, SP100, ST13, THNSL2, TIMM13, TIMM23B, TIMM8A, TMEM123, TMEM141, TMT1A, TOMM20, TOMM22, TPR, TRAP1, TRIM13, TTC19, TVP23B, UBOX5, UBXN2A, UBXN4, UQCC1, UQCRC2, VCP, VDAC1, VWA7, ZNF106

Column: Table_1.xlsx-HD-Unnamed_4
Caption: gene cluster containing the gene or process of interest can be extracted from the **Supplementary Data**  Click here for additional data file
Genes (81): A4GALT, B3GALNT1, B3GALT2, B3GNT4, B3GNT7, B4GALNT2, B4GALNT3, B4GALT1, B4GALT5, CCDC126, CHST8, CHST9, CKLF, CMTM3, CMTM5, CMTM7, CORO7, CP, CRYBB1, CYBRD1, ECM2, FAM81A, FLVCR2, FLYWCH2, FTH1, FTL, FUT6, FUT9, GALNT10, GALNT11, GALNT13, GALNT15, GALNT6, GALNTL6, GCNT1, GCNT2, GPRC5B, HEPH, HFE, HMOX1, HMOX2, IQCK, MSANTD3, MT1A, MT1E, MT1F, MT1G, MT1H, MT1M, MT1X, MT2A, MTF1, NREP, OGN, OMD, PPOX, PRELP, RFTN2, SLC11A2, SLC25A37, SLC30A1, SLC30A3, SLC30A9, SLC35C1, SLC39A1, SLC39A11, SLC39A12, SLC39A3, SLC39A8, ST6GALNAC6, STEAP2, STEAP3, TFR2, TMC6, TMC8, TMEM160, TMEM171, TMEM81, WDR17, ZNF213, ZSCAN1

Column: Table_1.xlsx-HD-Unnamed_5
Caption: gene cluster containing the gene or process of interest can be extracted from the **Supplementary Data**  Click here for additional data file
Genes (618): ABRA, ACHE, ACTMAP, ADAM11, ADAM23, ADD2, ADD3, ADGRL2, AGAP2, AKAP12, AKAP5, AKAP6, ALPK2, ANK1, ANK3, ANKRD35, ANO3, ANO6, APBA3, APBB1, APC2, APLP1, APLP2, APP, AQP1, AQP4, ARHGEF9, ASIC1, ASTN2, ATCAY, ATL3, ATP13A2, ATP1A2, ATP1A3, ATP1B1, ATP1B3, ATP2B2, ATRNL1, BACE1, BAIAP3, BASP1, BDNF, BRSK1, C12orf76, C1QL3, C1orf198, C2CD2L, C2orf80, C3orf52, CA10, CA4, CACNA1B, CACNA1E, CACNA1F, CACNA1G, CACNA1H, CACNA1S, CACNB1, CACNG4, CACNG8, CADM1, CADM3, CADM4, CADPS, CALB1, CALB2, CALHM1, CALM1, CALM3, CALML3, CALN1, CALY, CAMK2D, CAMK2N2, CAMKK2, CAMKV, CAMLG, CASK, CATSPER2, CAV2, CBLN4, CCDC169, CCDC60, CCKBR, CD99L2, CDH10, CDH13, CDH20, CDH22, CDH23, CDH4, CDH6, CDH8, CDH9, CDK5R1, CDK5R2, CDKL5, CELF3, CELF4, CEND1, CEP104, CERCAM, CGREF1, CHGB, CHL1, CHRNA2, CHRNA4, CHRNB2, CHRNB4, CLCN3, CLCNKA, CLEC2L, CLIC1, CLIC2, CLN5, CLN8, CLSTN1, CLSTN2, CLSTN3, CLVS2, CNIH2, CNIH3, CNTN1, CNTN2, CNTN6, CNTNAP1, CNTNAP2, CNTNAP3, CNTNAP3B, CNTNAP5, CPLX1, CPZ, CRH, CRHBP, CRYM, CTNND2, CYSTM1, DCHS1, DCLK1, DDC, DIRAS2, DLG3, DLGAP1, DLGAP2, DLGAP3, DLGAP4, DNAJC5, DPP10, DPP6, DPYSL4, DPYSL5, ECEL1, ELAVL2, ELAVL3, ELAVL4, ELFN2, ELK3, ELMOD1, EMILIN2, ENO2, ENTREP1, EPB41L1, EPB41L3, EPS8L1, EPS8L2, ERC2, ESYT1, FAM107A, FAM163B, FAM20A, FAT2, FAT3, FBXL16, FBXO40, FER1L6, FGF14, FHOD3, FJX1, FRMPD2, FXYD3, FXYD5, FXYD7, GABRB3, GABRD, GABRE, GABRG1, GABRG3, GABRR2, GAD1, GAD2, GALR1, GAP43, GDNF, GFAP, GJA4, GJA5, GJB1, GJB6, GJD2, GJD3, GLDN, GOLIM4, GOLT1A, GPHN, GPM6A, GPM6B, GPR158, GPRIN2, GRIA1, GRIA2, GRIA4, GRIK1, GRIK2, GRIK3, GRIN2A, GRIN2B, GRIN2D, GRIN3A, GRIP1, GRIP2, GRIPAP1, GRM5, GRM8, GSG1L, HCN2, HCN3, HCRTR1, HOMER1, HOMER3, HP1BP3, HPCA, HPCAL4, HTT, HVCN1, ICA1, IGDCC4, IGFBPL1, IGIP, IGSF9B, IL1RAPL2, INA, IQSEC1, IQSEC3, IRGQ, ITM2B, JUP, KAZN, KCNAB1, KCNB2, KCNC2, KCNC4, KCND2, KCNE4, KCNF1, KCNH1, KCNH4, KCNIP1, KCNIP3, KCNJ10, KCNJ4, KCNJ9, KCNK1, KCNK10, KCNK15, KCNK3, KCNK4, KCNK6, KCNMA1, KCNN3, KCNN4, KCNQ2, KCNS1, KCNS3, KCNT2, KCTD4, KHDRBS2, KHDRBS3, KIAA1958, KIF1A, KIF5C, KIRREL3, KLC1, KLHL1, KRABD4, L1CAM, LAMP5, LBX2, LENG9, LGI2, LGI4, LHFPL2, LHFPL4, LINGO1, LIX1, LIX1L, LONRF2, LRFN2, LRFN3, LRRC26, LRRC4, LRRC4B, LRRC55, LRRC61, LRRC73, LRRC8A, LRRC8B, LRRN1, LRRTM2, LRRTM3, LRTM2, LYNX1, MAGI2, MAN1A2, MAP1B, MAP2, MAP3K10, MAP4, MAP6, MAPK8IP1, MAPK8IP2, MAPT, MARK1, MBNL3, MBP, MC4R, MCOLN3, MDGA1, MDGA2, MID1IP1, MOXD1, MPP2, MRAP2, MYADML2, NALCN, NAPA, NAPB, NAV1, NCAM1, NCAM2, NDRG4, NECAB1, NECAB2, NECAB3, NEFH, NEFL, NEFM, NEGR1, NELL2, NES, NETO2, NEU4, NEUROD6, NKAIN1, NKAIN2, NLGN1, NLGN2, NLGN4X, NOS1, NOVA1, NPTN, NPTXR, NPY, NPY2R, NRCAM, NRGN, NRN1, NRSN2, NRXN1, NRXN2, NRXN3, NSG1, NTM, NTNG1, NTRK2, NXN, NXPH2, NXPH3, NXPH4, OLFM1, OPCML, OSBPL11, OTOA, OTOF, OTOS, P2RX3, PANX1, PCDH1, PCDH17, PCLO, PCP4, PCP4L1, PCSK1, PCSK2, PDE4D, PDYN, PDZD2, PDZD7, PHYHIP, PIEZO1, PIEZO2, PKD1, PKDCC, PLCXD3, PLP1, PLSCR4, PLXDC2, PNKD, PNMA2, PNOC, PNPO, PON2, PPEF1, PPFIA1, PPFIA2, PPFIA3, PPP1R17, PRKCG, PROSER2, PRR18, PRSS16, PSD2, PSD3, PTPN5, PTPN9, PTPRD, PTPRN, PTPRN2, PTPRS, PTPRT, PTPRZ1, RAB27A, RAB3A, RAB3B, RAB3C, RAB3D, RALYL, RASGEF1C, RASGRF1, RASGRF2, RASGRP1, RASGRP2, RBM3, REEP1, REEP4, RELL2, RGS7BP, RIMBP2, RIMS1, RIT1, RIT2, RLIG1, RNF112, RNF141, RNF207, RPH3A, RTN1, RTN2, RTN3, RTN4R, RTP1, SAPCD2, SBK1, SCAMP1, SCAMP2, SCAMP5, SCG3, SCG5, SCN1A, SCN2A, SCN2B, SCN3B, SCN8A, SCNN1A, SCRG1, SCRT1, SERP1, SEZ6, SEZ6L, SEZ6L2, SH2D7, SHANK1, SLC10A4, SLC12A5, SLC17A6, SLC17A7, SLC18A3, SLC1A2, SLC1A3, SLC1A6, SLC24A2, SLC24A3, SLC25A30, SLC32A1, SLC35D4, SLC44A5, SLC4A10, SLC4A8, SLC6A11, SLC6A12, SLC6A13, SLC6A3, SLC6A5, SLC6A7, SLC8A1, SLC8A2, SLC8A3, SLC9A7, SLITRK1, SMAGP, SNAP23, SNAP91, SNCA, SNCG, SNX12, SNX19, SNX4, SORCS1, SORCS3, SORL1, SOWAHB, SPARCL1, SPHKAP, SPTBN1, SPTBN2, SPTBN4, SRCIN1, SRRM4, SST, SSTR1, SSTR2, ST8SIA2, STAC2, STK39, STMN2, STOM, STOML1, STON2, STX11, STX1A, STX1B, STX2, STX3, STXBP1, STXBP5L, SULT4A1, SV2A, SV2C, SVOP, SYBU, SYDE1, SYN2, SYNGR1, SYNGR3, SYP, SYT1, SYT11, SYT12, SYT13, SYT15, SYT16, SYT2, SYT5, SYT7, SYTL4, SYTL5, TAGLN3, TECTA, TENM3, TENM4, TFCP2, TH, TINAGL1, TMEM130, TMEM163, TMEM169, TMEM200A, TMEM44, TMIE, TMX1, TOP3B, TOR1A, TOR1AIP2, TOR4A, TPBG, TPPP, TRPC5, TRPM2, TRPM3, TRPV2, TRPV4, TRPV6, TTC9B, TTYH1, TUBB3, TXLNB, UCHL1, UNC13A, UNC79, VAMP2, VAMP5, VAPA, VEPH1, VGF, VWC2, VWDE, WDR72, WNK1, WSCD1, ZCCHC12, ZDHHC8, ZNF254, ZNF280D, ZNF385B, ZNF500, ZNF536, ZNF540, ZNF562, ZNF853

Column: Table_1.xlsx-HD-Unnamed_6
Caption: gene cluster containing the gene or process of interest can be extracted from the **Supplementary Data**  Click here for additional data file
Genes (264): ABCA3, ADCY1, ADCY3, ADCY5, ADCYAP1, ADGRG2, ADM, ADM2, ADPRH, ADRA1B, ADRA1D, ADRB2, AGTR1, AMPH, AP1B1, AP1G2, AP1M1, AP1S3, AP2B1, AP2M1, AP4B1, APLNR, ARFGAP1, ARHGAP8, ARL4D, ARRB1, ART3, ATE1, ATP2C2, BDKRB2, C12orf42, C1QL4, CALCRL, CCDC136, CCDC88A, CCT6B, CELSR1, CELSR2, CELSR3, CHRM2, CHRM3, CHRM4, CLTC, CLVS1, CNKSR3, CNNM1, CNNM3, CNR1, COBLL1, CPD, CPQ, CREG2, CYTH2, D2HGDH, DAB2, DCDC2, DKK2, DNAJC6, DNM3, DTD2, DVL2, ECE1, EDN1, EDNRA, EDNRB, EFR3A, EFR3B, EHD1, EHD2, ETV3L, EXOC3L1, FAM163A, FAM199X, FCHO1, FCHO2, FEZF1, FRAT2, FREM3, FRZB, FZD2, FZD4, FZD7, GABBR1, GAREM2, GARNL3, GGA2, GINM1, GNA12, GNA13, GNAI1, GNAI3, GNB1, GNG11, GNG12, GNG2, GNG3, GNG4, GNG5, GNG7, GPR173, GPR78, GPRASP1, GPRASP2, GPSM1, GSK3A, GSKIP, HEATR5A, HILPDA, HTR1E, HTR2C, HTR6, HTR7, HYCC2, IGF2R, IKBIP, IMPA2, INPP4A, INPP4B, INPP5F, INTS1, INTS8, IP6K3, ITPKB, ITPKC, ITPR1, ITPR2, ITSN2, JAKMIP1, KCNJ15, KCNJ3, KCTD12, KIAA0319L, KREMEN2, KRT222, LMTK3, LPAR1, LPAR5, LPAR6, LRRK1, MAGI3, MARCKSL1, MEGF10, MIMS2, MOSPD1, MTM1, MTMR7, MYT1, NABP1, NCALD, NECAP1, NECAP2, NKD2, NOS3, NOTUM, NRSN1, NTSR1, NUCKS1, OCRL, OR1F1, OR2T8, OR7A5, OR7C1, OXTR, PACSIN1, PACSIN2, PAQR5, PARD3B, PDCL, PDGFRL, PDPK1, PEAR1, PI15, PI4KA, PIK3R5, PIP4K2A, PIP4K2B, PKIA, PLCB1, PLCB3, PLCB4, PLCD1, PLCD4, PLCH1, PLCXD2, PLEKHG1, PLEKHO2, PODN, PORCN, PRICKLE1, PRICKLE3, PRKACA, PRKCD, PROK2, PROKR2, PTGER3, PTGER4, PTGFR, PTK7, PTP4A2, PTPN3, RAB29, RAMP1, RASD1, RASL10A, RBMS3, RCAN2, RERG, RGS1, RGS10, RGS16, RGS19, RGS2, RGS22, RGS4, RGS8, ROR1, RSPO1, RSPO4, S1PR3, SASH1, SERTM1, SFRP2, SGIP1, SH3GL1, SH3GL3, SLC15A4, SLC25A44, SLC2A12, SLC41A1, SMAP2, SOBP, STRN, STYK1, SYNJ1, TAC3, TBC1D8B, TLDC2, TMEM132A, TMEM132C, TMEM150A, TMEM158, TMEM200C, TMTC1, TPD52L1, TRABD2A, TRIM47, TTC7B, TUB, UBR3, UTS2B, VANGL2, VIPR1, VIPR2, WLS, WNT10A, WNT10B, WNT3, WNT4, WNT5A, WNT6, WNT7B, ZFPL1, ZNF761, ZNRF3

Column: Table_1.xlsx-HD-Unnamed_7
Caption: gene cluster containing the gene or process of interest can be extracted from the **Supplementary Data**  Click here for additional data file
Genes (376): A2ML1, ABCA8, ABCC9, ABI3, ABI3BP, ABLIM1, ABLIM3, ACTA1, ACTC1, ACTG1, ACTN1, ACTR2, ADGRA3, ADISSP, AFAP1, AFDN, ANKS1A, APOL6, ARHGAP1, ARHGAP10, ARHGAP18, ARHGAP24, ARHGAP29, ARHGAP31, ARHGAP32, ARHGAP33, ARHGAP42, ARHGDIA, ARHGDIB, ARHGDIG, ARHGEF2, ARHGEF26, ARHGEF28, ARHGEF35, ARHGEF40, ARHGEF6, ARHGEF7, ARL15, ARPC1B, ARPP19, ARPP21, BAIAP2L1, BCAR3, BRAF, BRAP, BRINP2, C19orf33, C1orf94, C2CD5, C9orf152, CALD1, CAP2, CAPN2, CCDC102A, CCDC85C, CCDC88B, CDC42, CDC42BPG, CDC42EP4, CDC42EP5, CDCA4, CLDN15, CLDN16, CLDN3, CLDN4, CLDN7, CMYA5, CNN1, CNN3, COLEC12, CORO1C, CORO2B, COTL1, CPAMD8, CSRP1, CYBA, CYFIP1, DAAM1, DBN1, DDIT4L, DIAPH2, DIAPH3, DLC1, DMKN, DOCK11, DOCK3, DOCK6, DOCK7, DOCK8, DOK1, DOK4, DSC2, DSC3, DSCAM, DSG2, DSP, DUOX1, DUOX2, EFHD2, EFNA4, EFNA5, EFNB1, ELMO3, ENAH, ENDOD1, ENSA, EPDR1, EPHA10, EPHA2, EPHA4, EPHA7, EPHA8, EPHB2, EPHB3, EPHB4, EPHB6, EPM2A, EPM2AIP1, EPS8, EVL, EXOC3, FAM131B, FBLIM1, FBXO30, FBXW2, FBXW9, FCHSD2, FERMT2, FGD4, FHDC1, FIBCD1, FILIP1, FNDC3B, FSCN1, GAGE10, GAS7, GFRA1, GIT2, GLB1L2, GOLPH3L, GOPC, GRN, GYS2, IGDCC3, IL17REL, INF2, IQGAP2, JMY, KANK1, KANK2, KANK4, KPNA1, KRCC1, KSR2, L1TD1, LASP1, LDB3, LIMA1, LIMK2, LIMS1, LMNA, LMNB2, LMO7, LRBA, LRCH2, LRRC14B, LRRC3, LRRC69, LRRN4CL, LRSAM1, LURAP1, LYPD5, LYPLAL1, MAP3K12, MAPKAP1, MBLAC2, MIER3, MPP1, MRAS, MSN, MUSTN1, MYBPC1, MYBPH, MYH14, MYH15, MYH7B, MYH9, MYL12A, MYL5, MYLK2, MYO10, MYO18A, MYO1C, MYO1F, MYO5A, MYO6, MYOM1, MYOM2, NAV2, NAV3, NBEAL1, NCF1, NCK1, NEBL, NEDD9, NEO1, NEXN, NGEF, NIF3L1, NOX5, NOXA1, NPHS1, NRP2, OCA2, OPHN1, OTOGL, OVOL2, PAK1, PAK2, PAK6, PALLD, PAQR3, PAQR6, PAQR9, PARD3, PCDH9, PCMTD1, PCTP, PDLIM1, PDLIM4, PDLIM5, PDLIM7, PDXP, PFN1, PFN2, PHACTR1, PHACTR2, PHLPP1, PKN2, PKP2, PKP3, PLEKHA7, PLEKHG4B, PLXNA1, PLXNB2, PODXL, POTEE, PPHLN1, PPME1, PPP1CC, PPP1R11, PPP1R13L, PPP1R14A, PPP1R18, PPP1R1A, PPP1R3B, PPP1R3D, PPP1R3F, PPP2R2A, PPP2R2B, PPP2R2C, PPP2R5B, PREX1, PREX2, PRKCZ, PSTPIP2, PTPN13, PTPRH, PXN, RAC2, RAF1, RALGPS1, RAP1A, RAP1GAP, RAPH1, RASA1, RASA3, RASAL1, RASIP1, RBM20, RDX, RHOB, RHOBTB2, RHOD, RHOJ, RHOQ, RHOV, RICTOR, RIN1, RND1, RND3, ROBO2, ROCK1, RRAS2, SEMA3C, SEMA3D, SEMA3E, SEMA3F, SEMA3G, SEMA4D, SEMA6A, SEMA7A, SERTAD1, SERTAD3, SERTAD4, SH2D1A, SH2D4A, SH3PXD2A, SH3TC1, SHF, SIPA1, SKA2, SKIDA1, SLC2A13, SLC37A3, SLC44A3, SLC5A3, SLC9A9, SLIT1, SLIT3, SMTN, SMTNL2, SORBS1, SORBS2, SPEG, SPINT2, SPSB1, SSH1, ST18, ST6GAL2, STARD10, STARD8, STRBP, SYNPO2, TAGLN2, TCAP, TES, TJP1, TJP2, TJP3, TLN1, TMEM135, TMOD3, TMPO, TMPRSS13, TMPRSS5, TMSB4X, TNS1, TPM1, TPM2, TPM3, TPM4, TRAK1, TRIM58, TRIOBP, TRIP10, TRIP6, TWF1, VASP, VILL, VSIG1, WAS, WASF1, WDR1, XIRP2, YBX3, YES1, YWHAE, YWHAH, YWHAZ, ZBED4, ZBTB1, ZFAND3, ZNF414, ZNF428, ZNF48

Column: Table_1.xlsx-HD-Unnamed_8
Caption: gene cluster containing the gene or process of interest can be extracted from the **Supplementary Data**  Click here for additional data file
Genes (367): ACKR3, ADORA3, AGBL3, AGBL4, ALOX5AP, ALPK1, ANPEP, ANXA4, ANXA5, ARHGAP30, AXL, B2M, BCL2, BCL2A1, BCL2L14, BCL2L2, BCL6, BLNK, BMF, BOK, BTK, BTNL2, C1QA, C1QB, C1R, C1orf162, C3, C3AR1, C4B, C7, CARD10, CARD6, CARD8, CASP4, CASP5, CASP8, CASS4, CBL, CBLB, CCDC122, CCL2, CCL20, CCR1, CCR2, CCR5, CCR9, CD14, CD163, CD164, CD177, CD1C, CD200, CD24, CD274, CD34, CD37, CD38, CD4, CD40, CD53, CD58, CD74, CD84, CD86, CD93, CEACAM1, CFB, CFLAR, CHID1, CIITA, CIRBP, CLEC10A, CLEC1A, CLEC2B, CLEC4D, CLEC4E, CLEC5A, CMKLR1, CNPY3, CNTFR, CORO1A, CPPED1, CSF1, CSF1R, CSF2RA, CSF2RB, CSF3R, CSK, CST3, CSTA, CTSK, CTSS, CTSV, CX3CL1, CXADR, CXCL12, CXCL16, CXCL6, CXCL8, CXCR1, CXCR2, CXCR4, CYLD, CYTIP, DAPP1, DEDD2, DEFB1, DOCK2, DOK2, DUSP16, EBI3, EDA, EDA2R, EVI2B, F2RL1, FAS, FCAMR, FCGR1A, FCGR2A, FCGR3A, FCGR3B, FCGRT, FCN1, FCN3, FERMT3, FGL2, FGR, FPR1, FPR2, GAB3, GAREM1, GIMAP4, GIMAP6, GPR183, GRAP, GRK5, GRK6, GSDMB, GSDMD, GYPA, GYPC, HAVCR2, HCLS1, HK3, HLA-DMA, HLA-DMB, HLA-DOA, HLA-DPA1, HLA-DPB1, HLA-DQA1, HLA-DQB1, HLA-DRA, HLA-DRB1, HMGB1, ICAM1, ICAM2, ICAM5, ICOSLG, IFNGR1, IFNGR2, IGSF6, IKBKB, IKBKE, IKBKG, IKZF1, IKZF2, IKZF4, IKZF5, IL13RA1, IL15, IL15RA, IL17RA, IL17RB, IL18, IL18R1, IL18RAP, IL1R1, IL1R2, IL27RA, IL2RG, IL32, IL36R, IL4R, IL5RA, IL9, INPP5D, INPPL1, IRAK1, IRAK3, IRAK4, IRF8, IRS2, ITGAL, ITGAM, ITGB2, JAK3, KLHL6, LAIR1, LAPTM4B, LAPTM5, LAT2, LCP1, LCP2, LGALS9, LIFR, LILRA2, LILRA5, LILRB1, LILRB3, LIMD2, LITAF, LONRF3, LRRC32, LTA4H, LTBR, LYN, LYZ, LYZL4, MAP2K3, MAP3K1, MAP3K5, MAP4K2, MAP4K4, MAPK9, MARCO, MASP1, MATK, MCL1, MEFV, MERTK, MFGE8, MLKL, MME, MPZL1, MS4A14, MS4A4A, MS4A6A, MS4A7, MSR1, MUC1, MYD88, NCF2, NCF4, NCR3LG1, NECTIN1, NECTIN2, NFKB1, NFKB2, NFKBIA, NLRC5, NMI, NOD2, NOS2, NRK, NWD1, OLFML2A, OSMR, P2RX7, PARVG, PELI2, PIK3AP1, PIK3R1, PLEK, PODXL2, PPBP, PRG2, PRKCQ, PRLR, PROS1, PTAFR, PTPN6, PTPRC, PVR, PYDC1, RARRES2, RBMS1, RBMS2, RELA, RGS18, RNASE2, RNASE6, RNASET2, RNF135, RNF31, S100A12, S100A7, S100A8, S100A9, S1PR1, SAMD10, SAMSN1, SASH3, SCIN, SELL, SELPLG, SERPINB1, SERPINB8, SERPINB9, SERPING1, SFTPD, SH2B2, SH3BP5, SH3RF1, SHC1, SIGLEC14, SIGLEC8, SIGLEC9, SIRPA, SLAMF6, SLAMF8, SLC11A1, SLC14A1, SLC15A3, SOCS3, SOCS4, SPATA2L, SPI1, SPN, SRGN, ST6GALNAC3, STAB1, STAT5A, STAT6, SYK, TAB1, TAB2, TAB3, TAP1, TAP2, TDP2, TFEC, TGM3, THPO, TLR1, TLR2, TLR3, TLR4, TLR5, TLR6, TLR7, TLR8, TMEM119, TMEM176A, TMEM176B, TMT1B, TNFAIP2, TNFAIP3, TNFRSF10B, TNFRSF10C, TNFRSF10D, TNFRSF11A, TNFRSF12A, TNFRSF18, TNFRSF1B, TNFSF9, TNIP2, TNIP3, TRAF3IP2, TREM2, TYROBP, UBE2N, ULBP2, UNC93B1, USP4, VNN2, VSIG4, ZC3H12A

Column: Table_1.xlsx-HD-Unnamed_9
Caption: gene cluster containing the gene or process of interest can be extracted from the **Supplementary Data**  Click here for additional data file
Genes (541): AACS, ABCA1, ABCA12, ABCA5, ABCB1, ABCC1, ABCC2, ABCC3, ABCC4, ABCC6, ABCD3, ABCG2, ABHD12B, ABHD15, ABHD4, ABHD5, ACACB, ACAD10, ACADL, ACAT2, ACLY, ACOT4, ACOT7, ACOX3, ACP2, ACSF2, ACSL3, ACSL4, ACSL5, ACSS3, ACY1, ADGRA1, ADH1B, AGMAT, AGMO, AGPAT1, AHCYL1, AHCYL2, AHRR, AK3, AK4, AKR1C1, AKR1C2, AKR1C3, ALDH1A1, ALDH1A2, ALDH1A3, ALDH1B1, ALDH1L1, ALDH2, ALDH3A2, ALDH6A1, ALDH9A1, ALDOA, ALDOC, ALG1, ALOX12B, AMDHD2, AMY2A, ANKRD1, ANKRD33B, ANKRD9, APCDD1, APEH, APOB, APOD, APOL1, ARHGAP28, ARSB, ARSJ, ASL, ASNSD1, ASPH, ASPNAT, ASS1, ATP10B, ATP10D, ATP11B, ATP11C, ATP8A2, ATP8B1, ATP8B3, ATP8B4, ATP9A, AUH, AZGP1, AZIN1, AZIN2, BAHCC1, BCAT2, BCKDK, BCLAF1, BDH1, BDH2, BEND7, BLCAP, BPGM, BPHL, BTBD3, BTN2A1, BZW2, C16orf54, C22orf39, C2orf42, CA13, CA2, CA3, CA5B, CA8, CAD, CARNS1, CASQ1, CCDC137, CCDC3, CCNC, CDA, CDC50A, CDK8, CDS1, CEACAM19, CEP68, CEPT1, CERS6, CES1, CES2, CHAC1, CHD9, CHPT1, CIDEA, CITED2, CLU, CMBL, CPT1C, CRABP1, CRABP2, CRISPLD1, CRYBG3, CRYL1, CSDC2, CYP19A1, CYP1B1, CYP24A1, CYP26A1, CYP26B1, CYP2S1, CYP39A1, CYP3A4, CYP3A5, CYP46A1, CYP4A11, DBI, DCTPP1, DDHD1, DDHD2, DECR1, DERA, DGKI, DHCR24, DHRS1, DHRS11, DHRS3, DIO3, DIXDC1, DPP3, DPP8, DPP9, DPYD, DYRK1B, ECI2, EID2, ELOVL1, ELOVL6, ENC1, ENOPH1, ENPP1, ENTPD1, ENTPD4, ENTPD6, EPHX1, EPHX2, ERICH1, FAAH, FABP1, FABP3, FABP6, FADS2, FADS6, FAM110C, FAM111A, FAM117B, FAR2, FBXL12, FBXO16, FBXO42, FBXO8, FDFT1, FGD6, FLAD1, FLYWCH1, FMO1, FMO5, G0S2, GADL1, GALNS, GAN, GATM, GBA1, GDAP1, GFPT2, GGT7, GLDC, GLIPR1, GLS2, GLTPD2, GMPR, GOLGA7B, GPCPD1, GPD1, GPD1L, GPR108, GPR137C, GPR22, GPR4, GPR61, GPR68, GPR85, GPRIN1, GPX8, GSR, GSS, GSTA4, GSTM2, GSTM4, GUCY2F, HACL1, HADHA, HBQ1, HEBP2, HERPUD2, HGSNAT, HIBADH, HIBCH, HIPK4, HK1, HK2, HMGCR, HMGCS1, HPGD, HPGDS, HPRT1, HRC, HSD11B2, HSD17B12, HSD17B4, HSD3B1, HSDL1, HSDL2, INSIG2, ITFG1, IVD, JPH1, KCTD13, KCTD17, KDSR, KEAP1, KIAA1549L, KLHL2, KLHL41, KMO, LDLR, LDLRAD4, LMTK1, LPA, LPCAT2, LPCAT4, LPIN1, LPL, LRAT, MAP7D3, MAT1A, MBOAT7, MCC, ME3, MECR, MED13, MED14, MED18, MED21, MEST, MGST1, MOCS1, MPLKIP, MRI1, MSANTD1, MSMO1, MSRA, MSRB3, MTAP, MTBP, MTHFD1L, MTHFD2, MTHFD2L, MTHFSD, MTR, MVP, MYADM, MYLIP, NAGK, NANS, NAP1L5, NBPF19, NCEH1, NCOA1, NCOA7, NDNF, NIPAL4, NIT1, NNAT, NOMO3, NPC1, NPC1L1, NPC2, NRIP3, NT5C2, NT5E, OGFRL1, OLAH, ORMDL1, ORMDL2, OSBPL3, PAH, PCCA, PCCB, PCDH18, PCDH20, PCK1, PCYT1A, PDCD6, PDE1B, PDE4A, PDE6D, PDK4, PEF1, PEG3, PEX11A, PEX12, PEX6, PFKFB1, PGAM1, PGM2L1, PHGDH, PHLDA1, PHLDA2, PHYHD1, PISD, PKLR, PLA1A, PLA2G12A, PLAGL1, PLBD2, PLD1, PLD3, PLD5, PLD6, PLIN1, PLIN2, PLIN4, PLIN5, PLPPR1, PLPPR3, PLTP, PMEPA1, PNN, PNP, PNPLA2, PNPLA8, POLR2J3, POU2F3, PPARA, PPM1N, PPP1R37, PRCP, PRDX6, PREPL, PRPF38B, PRPS1, PRSS27, PRTFDC1, PSAT1, PSPH, PTCHD4, PTGR1, PTTG1IP, PXDC1, PYGL, PYGM, QPCT, QRFPR, RCN3, RDH10, RDH11, RFK, RIMKLA, RIPK4, RNF182, RRBP1, RTN4IP1, RUMY1, RUMY2, RUNDC3B, RXRA, RXRB, SAT1, SC5D, SCARB2, SCD, SCOC, SDR16C5, SDSL, SEC14L5, SELENBP1, SFT2D2, SGPP2, SIGMAR1, SLC15A2, SLC16A1, SLC16A2, SLC16A8, SLC16A9, SLC17A5, SLC18B1, SLC19A3, SLC1A4, SLC1A5, SLC22A10, SLC22A15, SLC22A23, SLC22A3, SLC23A3, SLC25A20, SLC25A40, SLC27A2, SLC27A4, SLC29A1, SLC2A5, SLC35F1, SLC38A4, SLC3A2, SLC43A2, SLC43A3, SLC4A7, SLC51B, SLC52A3, SLC67A1, SLC6A15, SLC6A17, SLC7A1, SLC7A11, SLC7A2, SLC7A4, SLC7A7, SLCO2A1, SLCO4A1, SLFN5, SLN, SMOC2, SMOX, SMPD1, SMPD3, SMPDL3A, SNX13, SNX33, SOAT1, SPATA31H1, SPNS2, SPOP, SPR, SPTLC2, SPTLC3, SPTSSA, SREBF2, ST3GAL5, STMN3, STRA6, STS, STYX, SULT1B1, SUMF2, SVOPL, TASP1, TATDN2, THNSL1, THRAP3, TMC4, TMCO6, TMEFF1, TMEM181, TMEM198, TMEM234, TMEM243, TMEM255B, TMEM47, TMEM63B, TMX3, TMX4, TP53I11, TPBGL, TPRA1, TRAM2, TRDN, TRIM36, TSC22D4, TSPAN13, TSPAN15, TSTD1, TXNDC12, UBALD2, UCK2, UCP2, UGCG, UGP2, VLDLR, XDH, XKR4, XKR6, ZBTB34, ZBTB5, ZC2HC1B, ZC3H12C, ZCCHC24, ZCCHC9, ZDHHC2, ZDHHC22, ZDHHC5, ZFAND2A, ZHX1, ZNF256, ZNF324B, ZNF554, ZNF596, ZNF664
